Paper: PMC11515614
Gene lists read by software from the paper's tables and supplementary files (Rummagene). Names were converted to human gene symbols, whatever the organism studied; row order is not kept.

Column: 13045_2024_1614_MOESM1_ESM.xlsx-Supp_Table3-Supplementary_Table_3_List_of_genes_differentially_expressed_by_UPS_patients_according_to_the_response_to_neoadjuvant_chemotherapy
Genes (1050): ABCA13, ABCA3, ABLIM2, ACAN, ACAP3, ACIN1, ACTA2, ACTG2, ACTN1, ADA2, ADAM12, ADAM19, ADAMTS14, ADAMTS4, ADAP1, ADAP2, ADGRL1, ADH5, ADIPOQ, ADNP2, ADSS2, AGPAT4, AHDC1, AIF1, AJUBA, ALDH1A1, ALDH1B1, ALDOC, ALOX5, ALOX5AP, AMH, AMPD3, ANGPT2, ANK2, ANKLE2, ANKRD10, ANKRD2, ANKRD42, ANKRD62, ANKS6, ANO8, ANTKMT, ANTXR2, AOAH, AOPEP, AP1S3, APH1B, ARC, ARHGAP30, ARHGAP33, ARHGAP45, ARHGEF19, ARHGEF25, ARHGEF39, ARHGEF7, ARID1A, ARL1, ARPC1B, ARRDC4, ARSK, ARTN, ASAH1, ATAT1, ATM, ATP5F1D, ATP6V1E2, ATXN7L2, AURKB, AXIN2, B3GALT1, B3GLCT, B4GALNT4, BACH2, BBOX1, BCL2L11, BDH2, BEX1, BLNK, BMP1, BMP8A, BNC1, BORCS7, BRICD5, BRIP1, BRME1, BRPF1, BST1, BTBD1, BTK, BTLA, C11orf71, C14orf39, C16orf54, C16orf89, C1GALT1C1, C1QL1, C1QTNF7, C21orf58, C2CD5, C3AR1, C3orf52, C5orf15, C5orf46, C7, C7orf57, C8orf33, CA10, CA11, CA2, CA9, CABLES2, CACNA1G, CACNA2D1, CACNB1, CACNG8, CAMLG, CANX, CARMIL2, CASP2, CAST, CASTOR1, CBX2, CCBE1, CCDC134, CCDC170, CCDC186, CCDC28A, CCDC28B, CCDC90B, CCHCR1, CCL13, CCL17, CCND2, CCNDBP1, CCNE1, CCNF, CCPG1, CCR2, CCR4, CCR8, CD14, CD163, CD19, CD1B, CD1C, CD1E, CD200R1, CD226, CD37, CD46, CD53, CD59, CD79A, CDAN1, CDC16, CDC25A, CDC6, CDCA7, CDH24, CDK2, CDK5RAP3, CDK7, CDKN1A, CEP85, CEP85L, CERT1, CFAP52, CGREF1, CHAMP1, CHI3L1, CHRNA9, CHST1, CHST2, CIITA, CITED2, CLCN2, CLCN6, CLDN22, CLEC10A, CLK2, CLNS1A, CLTCL1, CMTM2, CNKSR1, CNNM1, CNOT6L, CNST, CNTN1, CNTROB, COL10A1, COL11A1, COL16A1, COL18A1, COL24A1, COL27A1, COL4A1, COL4A4, COL7A1, COL9A3, CP, CPAMD8, CPAP, CPEB3, CPEB4, CPED1, CPVL, CPXM2, CREBL2, CREBRF, CREG1, CREG2, CRLF2, CSF2RA, CSF2RB, CSNK1E, CSRNP1, CST2, CTDP1, CTNNBIP1, CTR9, CTSC, CTSF, CTSS, CUL4B, CX3CR1, CYBB, CYBRD1, CYLD, CYP46A1, CYRIB, CYSLTR1, CYTIP, DAPL1, DAPP1, DCPH1, DCST2, DCUN1D2, DDHD1, DDX11, DDX39A, DDX39B, DDX51, DEDD, DEMA1, DENND1B, DENND3, DENND4A, DENND4B, DEPDC5, DERL3, DGAT2, DGCR8, DGKD, DHCR24, DHRS9, DIO2, DKK1, DLGAP2, DLL4, DLX5, DMBX1, DMPK, DMRT3, DMWD, DMXL1, DNA2, DNAH5, DNAJB4, DNAJB9, DNAJC6, DNASE1, DNASE1L2, DNASE2, DNMT3A, DOCK10, DOCK2, DONSON, DRAM1, DRAXIN, DROSHA, DSC3, DSN1, DTD1, DTX3, DZIP1L, E2F3, E2F8, ECHDC3, EDNRA, EFNB1, EFR3A, EGFL6, EGLN3, EIF3F, ELL2, ELOVL5, EMB, ENDOD1, ENDOU, ENPP4, EPHA3, ERAP1, ESM1, ESPL1, ETNK1, EXOG, EXOSC10, EYA3, F13A1, FADS2, FAIM2, FAM171A2, FAM171B, FAM174C, FAM177B, FAM193A, FAM219A, FANCA, FANCD2, FANCG, FARP1, FBP1, FBXL13, FBXL18, FBXO24, FBXO36, FBXO41, FBXO42, FBXO45, FCRL1, FGD2, FGF18, FGF2, FGF9, FGFR2, FGFR3, FGL2, FHIP1A, FLCN, FLRT3, FMO2, FOLR2, FOSL2, FOXE1, FOXP4, FOXQ1, FPR3, GAB3, GABRB3, GALE, GAMT, GAPT, GAS1, GATM, GBA2, GCA, GCKR, GCLC, GDE1, GIMAP2, GIN1, GIPC3, GLCE, GLIS1, GLIS3, GMFB, GMNN, GON4L, GPC2, GPLD1, GPR137C, GPR161, GPR34, GPR39, GPR4, GPR65, GPR82, GPRIN3, GPX4, GRAMD1C, GRAP2, GRAPL, GREB1, GRIA1, GRIA3, GTF2H4, GTPBP3, GYG1, H2AJ, H2BC9, H2BW2, HAUS5, HCK, HDAC6, HEBP1, HERC6, HERPUD1, HES1, HES4, HEY1, HGFAC, HIC2, HINT3, HIP1, HIPK3, HLA-DMA, HLA-DMB, HLA-DOA, HLA-DRA, HLA-DRB1, HLA-DRB5, HLX, HMGXB4, HMX2, HOXA2, HOXA3, HOXA5, HOXB9, HOXC13, HOXD1, HOXD3, HPGDS, HSD11B1, HSD17B12, HSH2D, HSPA13, HTR2B, HTR4, HTR6, HVCN1, ID2, IDE, IDH1, IDH2, IDS, IFFO2, IFI44L, IFIH1, IFIT1, IFIT2, IFIT3, IFIT5, IFNE, IFNGR1, IFT38, IGDCC3, IGF1R, IGSF11, IGSF6, IKZF1, IKZF2, IL10RA, IL11, IL12RB1, IL12RB2, IL2RA, IL36G, IL7R, ILF3, INHBA, INPP5J, INTU, IPPK, IQCC, IQGAP2, IQGAP3, IQSEC1, IRGQ, ITGA5, ITGAD, ITGAM, ITGB1BP2, ITGB2, ITM2B, ITPR2, JAK2, JAML, JOSD1, KAT5, KBTBD3, KCNA3, KCNAB3, KCND3, KCNJ16, KCNJ5, KCNK15, KCNMB3, KCP, KCTD10, KHDC1, KHDC1L, KHDC4, KIAA1549L, KIF15, KIF18B, KIF24, KIR2DL3, KIR2DS4, KLHDC7B, KLK4, KMT2B, KMT5A, KNTC1, KRT1, KRT10, KRT17, KRT34, KRT7, KRT86, L3MBTL2, LAMB1, LAMP2, LAP3, LAX1, LBH, LCTL, LEMD2, LGALS3BP, LGMN, LGSN, LHX8, LIG1, LIMK2, LIMS1, LMBRD1, LOXL2, LOXL4, LPAR4, LPAR5, LPXN, LRRC71, LY6E, LY86, LYG1, LYSMD2, LYSMD3, LZTS1, MAGEB2, MAN1A1, MAP1LC3C, MAP3K5, MAPKBP1, MARCHF1, MARCKSL1, MBLAC2, MC1R, MCAM, MDC1, ME1, MEGF6, MEX3A, MFSD1, MGAT4A, MICAL3, MIIP, MMP11, MMP13, MMP14, MMP19, MPEG1, MPP2, MPRIP, MRAP2, MRC1, MRO, MRPL54, MS4A4A, MS4A6A, MSH5, MSR1, MSTN, MTARC1, MTMR7, MTOR, MTSS2, MUTYH, MXD3, MYEOV, MYH9, MYO10, MYO19, MYO7A, MYRF, N4BP3, NAAA, NACAD, NAIP, NAP1L2, NASP, NBN, NCAPH2, NCEH1, NCF2, NCF4, NCKAP1L, NCOA4, NCOR1, NCOR2, NDUFS7, NEDD4L, NEFL, NEFM, NFAM1, NFATC2IP, NHLRC2, NHLRC4, NHSL3, NINL, NIPAL2, NKIRAS2, NLN, NLRP10, NLRP3, NOD2, NOTCH3, NPTX2, NR6A1, NREP, NRG2, NRG3, NRIP3, NRK, NRM, NSD2, NT5DC1, NT5DC2, NUAK1, NUGGC, NXF1, NXN, OAS1, OAZ1, OBP2A, ODF2, OFD1, OGG1, OGN, OLFML2B, OSBPL7, OSGIN2, OTUD3, OTX1, OXSR1, OXTR, P2RX5, P2RX7, P2RY12, P2RY13, P2RY6, PAEP, PAK1, PALLD, PAMR1, PANK4, PAQR6, PARD6A, PARD6G, PARP11, PAX9, PBX4, PCBD1, PCBP4, PCGF3, PCLO, PDCD1LG2, PDE3A, PDIA2, PDLIM7, PDZD2, PELP1, PFAS, PHACTR4, PHC1, PHETA1, PHF13, PIDD1, PIGB, PIK3AP1, PIK3C2G, PIK3CG, PIK3IP1, PILRA, PIP4P2, PITX2, PJA1, PKHD1L1, PKP2, PLA2G15, PLB1, PLD4, PLEKHA6, PLEKHG2, PLEKHS1, PLIN5, PLPP4, PLPPR5, PMEPA1, PNLIPRP3, PODXL2, POLD1, POLE, POLM, POLR2E, POU5F1, POU6F1, PPEF1, PPFIBP2, PPM1L, PPP1R1B, PRDM2, PRKAR1A, PRKCQ, PRLR, PRNP, PROCA1, PROM2, PRRT2, PRSS23, PRSS36, PSG2, PSG5, PSG9, PSMC3IP, PTGDS, PTGS1, PTH1R, PTK2B, PTN, PTPDC1, PTPRC, PTPRN2, PTPRO, PTPRT, PTX3, PXDN, QRICH2, RAB11FIP1, RAB29, RAB30, RAB39A, RAB3C, RAD18, RAD54L, RAET1E, RAI1, RASA3, RASEF, RASGRP1, RASSF5, RB1, RBBP4, RBFA, RBM10, RBM18, RBM47, RBP1, RCN1, RCSD1, RECQL4, REEP5, RENBP, RERG, RFLNB, RFPL1, RGMB, RGPD3, RGPD4, RGS12, RGS16, RGS18, RGS20, RGS3, RGS6, RHBDL3, RIBC2, RIGI, RIOK2, RIPPLY3, RNASE1, RNASE6, RNF13, RNF130, RNF141, RNF144A, RNF170, RPGRIP1, RRAS2, RRM2B, RSAD2, RSKR, RTN1, RUBCN, RUNX2, RUSC1, S100PBP, SALL4, SAMD12, SAMD9, SAMD9L, SAMHD1, SAMSN1, SANBR, SAPCD1, SARAF, SASH3, SBSN, SC5D, SCCPDH, SCML4, SCNN1D, SDC1, SEC11C, SEC23B, SELENOP, SEMA4C, SEMA6C, SERINC1, SERINC4, SERINC5, SERPINA3, SERPINB5, SETD5, SFI1, SFN, SGMS1, SGSM3, SGTB, SHISA2, SHISAL1, SHROOM3, SKIC3, SLC14A1, SLC18B1, SLC1A1, SLC1A2, SLC22A17, SLC24A4, SLC25A21, SLC25A30, SLC25A34, SLC25A35, SLC26A6, SLC2A9, SLC30A9, SLC38A3, SLC39A10, SLC46A2, SLC67A1, SLC6A7, SLC7A4, SLC8A1, SLC9A5, SLC9A7, SLCO2B1, SLFN13, SMAD1, SMARCC1, SMKR1, SMPD3, SMPD4, SMPDL3A, SMTN, SNCA, SNX2, SNX20, SOCS7, SORL1, SOWAHC, SPAG5, SPINT2, SPOCD1, SPOCK2, SPR, SPSB1, SPTBN4, SRF, SRRM1, SRRT, SRSF4, SSX5, ST6GAL1, ST6GAL2, STAG3, STAMBPL1, STAT1, STX11, STX7, SULT1A1, SUSD3, SVEP1, SYK, SYNC, SYNGR2, SYNJ2, SYNPO, SYT6, SYT8, TAB1, TACR2, TADA2A, TAFA5, TAGAP, TANC1, TANC2, TAPBPL, TASL, TBC1D10A, TBC1D22B, TBX3, TCAF2, TCF19, TCHP, TCOF1, TDRD7, TEAD3, TENT2, TESK2, TESPA1, TEX29, TFEC, TFPI2, TGFA, TGFB1I1, TGFB3, TGFBI, THBS2, THEM6, THG1L, TIGAR, TIMM10B, TJP3, TLCD3B, TLR1, TLR3, TLR4, TLR7, TLR8, TM4SF19, TM6SF1, TM7SF3, TMED1, TMEM123, TMEM126B, TMEM135, TMEM178B, TMEM184B, TMEM201, TMEM229B, TMEM236, TMEM37, TMEM39B, TMEM86A, TMEM87B, TMEM92, TMEM9B, TMSB15A, TMSB15B, TMT1B, TNFRSF10D, TNFRSF13C, TNFSF11, TNFSF13B, TNFSF8, TNK1, TNN, TNPO1, TOM1L1, TOM1L2, TONSL, TOP3A, TOP3B, TP73, TPD52, TPGS1, TPTE, TRAF4, TRAM1, TRARG1, TRIM14, TRIM16, TRIM29, TRIM45, TRIM46, TRO, TSHR, TSPAN11, TSPAN18, TSPAN3, TSPAN31, TSPAN33, TSPAN4, TTC21A, TTC31, TTN, TTYH2, TUBB, TUBG2, TXLNA, TXNDC15, UBAP2, UBE4B, UBQLN4, UBXN6, UCN2, UGCG, UMODL1, UNC5B, USP21, USP42, USP53, UTF1, UVSSA, VARS2, VAV1, VCL, VPS37B, VSIG4, WAS, WASF2, WDR53, WDR62, WDR90, WIPF3, WNT7B, WTIP, WWP1, YPEL2, YY1AP1, ZBED4, ZBTB17, ZBTB41, ZBTB5, ZCCHC18, ZDHHC2, ZDHHC24, ZG16B, ZGLP1, ZMAT4, ZNF274, ZNF286A, ZNF316, ZNF324B, ZNF445, ZNF469, ZNF589, ZNF683, ZNF711, ZNF878, ZNF93, ZWINT
